Paper: PMC12098708
Gene lists read by software from the paper's tables and supplementary files (Rummagene). Names were converted to human gene symbols, whatever the organism studied; row order is not kept.

Column: 41598_2025_Article_98922.nxml-Table_3-Parameter
Genes (5): IL6, CRP, AFP, IL10, CTH
